Paper: PMC6768700
Source: Rummagene, which extracts columns of genes from supplementary tables. Genes are given as human symbols even where the study used another organism, and not in the table's order.

Column: v1.xml-Table_1_--Gene
Genes (5): HLA-A, HLA-B, HLA-C, HLA-DQA1, HLA-DQB1

Column: v1.xml-Table_3_--Locus
Genes (7): HLA-A, HLA-B, HLA-C, HLA-DPA1, HLA-DPB1, HLA-DQB1, HLA-DRB1
